Paper: PMC12618065
Source: Rummagene, which extracts columns of genes from supplementary tables. Genes are given as human symbols even where the study used another organism, and not in the table's order.

Column: jci-135-195756-s253.xlsx-ST3_BulkRNAseq_S4_DEGs-Supplementary_Table_3_Differentially_expressed_genes_at_S4_in_the_bulk_RNAseq_FDR_0_05; jci-135-195756-s253.xlsx-ST3_BulkRNAseq_S4_DEGs-Unnamed_1
Genes (32): C5orf63, CALB2, CCDC152, CFAP251, CITED2, CPB1, DNAJA4, DNAJC22, DUOXA2, FAS, FRMD3, KIF12, LEFTY2, MEP1A, NPY4R, PCDHA10, PCDHA6, S100A4, SEC14L4, SLC17A3, SLC39A4, SLC5A9, SOST, ST8SIA6, TAL2, UTY, ZFP28, ZNF536, ZNF585A, ZNF585B, ZNF596, ZNF667

Column: jci-135-195756-s253.xlsx-ST4_BulkRNAseq_S5_DEGs-Supplementary_Table_4_Differentially_expressed_genes_at_S5_in_the_bulk_RNAseq_FDR_0_05
Genes (204): ACBD7, ACSS1, ACYP2, ADAM11, ADAMTS7, ADCY3, AK5, AMT, ANGPT1, ANKS4B, ANXA2, ANXA3, ASCL2, ATOH8, AUNIP, AURKB, BATF2, BIRC3, BLM, C11orf16, CA4, CABCOCO1, CACNA1E, CAT, CCDC152, CD177, CD36, CD47, CD68, CD72, CD83, CDC45, CDCA7, CDH24, CDKL2, CEBPZOS, CEP78, CFAP107, CFAP144, CFAP184, CFAP251, CFAP57, CFTR, CHRNA2, CHST6, CIBAR2, CLDN18, COL4A1, COMT, CRYBG2, CSMD3, CTSC, CTSE, CXCL1, CXCL2, CXCL3, CXCL6, CYB561, CYP24A1, CYP27C1, CYS1, DCAF8L2, DNAJA4, DNAL1, DPPA4, DSCAM, EFHD1, EGFLAM, ELL3, EMX1, EN1, ENKUR, ERI2, ERICH2, FABP7, FAM156B, FAM3D, FAM86B2, FANCD2, FBXO16, FEZ1, FGF20, FMOD, FN1, FOSL1, FZD5, GALR2, GC, GINS2, GRM5, GRTP1, H2BC11, HDAC7, HECW1, HIF3A, HOXB5, HOXB8, HSD3B2, HSFX2, HTR1A, HTR7, IAH1, ICOSLG, ID3, INPP5F, ITIH1, KCNE3, KCNG1, KCTD19, KLHL2, LATS2, LCP1, LIN28A, LRP2, LRRC23, LRTM1, MBOAT1, MCOLN2, MMS22L, MOB3B, MORN5, MSMB, MXRA8, MYBL1, MYBL2, MYOF, NCAPH, NDRG1, NEUROD4, NKX6-2, NPAS4, NUDT1, NUF2, OSBPL1A, OSBPL5, PALMD, PAXX, PCDH8, PCDHA10, PCDHA6, PDZRN3, PIRT, PKIB, PLB1, PLEKHD1, PLEKHG4B, PLXDC1, PRODH, PROX1, PSTPIP2, PTPN4, RAD51AP1, RALYL, RARRES1, RGMA, RGS2, RGS8, RHOJ, RIN3, RIPOR2, ROS1, RSAD2, RUNX1, SEPTIN4, SGK1, SH2D5, SLC18A1, SLC9A4, SSX4, ST6GAL2, TACR1, TBX10, TEX26, TLDC2, TM4SF18, TMC5, TMEM171, TMPRSS6, TNC, TNFRSF4, TNFSF12-TNFSF13, TONSL, TRAIP, TRIM38, TRIP13, TROAP, TSPYL5, TTC29, TTF2, TXNRD2, TYMS, UNC5D, UST, UTY, VSIG8, VWF, WDR38, WDR76, ZC2HC1C, ZMYND10, ZNF585A, ZNF596, ZNF667, ZWINT

Column: jci-135-195756-s253.xlsx-ST5_BulkRNAseq_S6_DEGs-Supplementary_Table_5_Differentially_expressed_genes_at_S6_in_the_bulk_RNAseq_FDR_0_05
Genes (26): ARSJ, C14orf39, CCDC152, CEBPZOS, CFAP251, DNAJA4, GLT6D1, IAH1, MAN1C1, NKX6-2, NKX6-3, NRK, OR51E2, PCDHA10, PCDHA6, SCAI, SDSL, SLC7A11, SLITRK4, TP63, TXNRD2, ZFP3, ZNF385B, ZNF585A, ZNF667, ZRANB2

Column: jci-135-195756-s253.xlsx-ST5_BulkRNAseq_S6_DEGs-Unnamed_1
Genes (27): ARSJ, C14orf39, CCDC152, CEBPZOS, CFAP251, DNAJA4, GLT6D1, IAH1, MAN1C1, NKX6-2, NKX6-3, NRK, OR51E2, PCDHA10, PCDHA6, SCAI, SDSL, SLC7A11, SLITRK4, TP63, TXNRD2, ZFP3, ZNF117, ZNF385B, ZNF585A, ZNF667, ZRANB2

Column: jci-135-195756-s253.xlsx-ST6_BulkRNAseq_S7_DEGs-Supplementary_Table_6_Differentially_expressed_genes_at_S7_in_the_bulk_RNAseq_FDR_0_05; jci-135-195756-s253.xlsx-ST6_BulkRNAseq_S7_DEGs-Unnamed_1
Genes (19): BEND5, BRINP3, COL4A3, FATE1, GGT1, GREM2, KCNK13, KCNS3, MME, MYBPC3, PCDHA10, PCDHA6, SLC7A11, TFF2, TXNRD2, VWA3B, ZBTB7C, ZNF585A, ZNF667

Column: jci-135-195756-s253.xlsx-ST7_BulkRNAseq_LTC_DEGs-Supplementary_Table_7_Differentially_expressed_genes_after_extended_culture_in_the_bulk_RNAseq_FDR_0_05; jci-135-195756-s253.xlsx-ST7_BulkRNAseq_LTC_DEGs-Unnamed_1
Genes (24): ATXN7L2, B4GALT6, CALB2, CECR2, CYBRD1, EFCAB13, FXYD6, HAVCR1, MCF2L2, MLXIPL, MMP10, MT1E, MT1G, MT2A, MYRFL, NOS1, PCDHA10, PCDHA11, RAB38, RGS4, SLC39A4, SNAP91, UGT1A6, ZNF667

Column: jci-135-195756-s254.xlsx-Figure_2G-Unnamed_1
Genes (7): CEL, IER3IP1, INS, NEUROG3, POSTN, TMEM167A, YIPF5
